Source: Rummagene, which extracts columns of genes from supplementary tables. Genes are given as human symbols even where the study used another organism, and not in the table's order.

Genes (498): ARHGAP11A, DNAH17, CTNNA1, TLL2, CCDC167, POTEI, CCDC112, ESAM, HNRNPL, BMP1, EIF4H, CD70, PABPC1L2A, HNRNPK, FAM9A, TPP2, ESYT3, COPG1, NUMA1, DNHD1, GNAI3, CDK11A, MRPS25, DNAJB1, F11, ZNF695, RPS6KA2, RBM47, EIF4A3, THRA, LAP3, NAV2, ICAM3, EDC4, PDCD6IP, RPL9, PDE4DIP, TMC6, PCBP1, ZSCAN25, ARPP19, APLP2, H1-5, ALDOC, MARVELD3, ZNF599, IGFN1, MAPT, DNAH2, PRKCA, RAB1A, SORCS1, ELP4, RPRD1A, UBE2M, KIF15, COL2A1, ULK3, PRKD1, ZAP70, ZC3H13, CFAP251, VBP1, FERMT1, ALKBH5, HNRNPH1, RAB4A, PLPBP, TAGLN2, NEFL, ZNF160, ARGLU1, GRPEL1, MIA3, STRBP, VPS50, KTN1, BRWD1, IRF2BP2, CSNK1D, AHSG, TAX1BP1, GLRX2, HSPE1, DTL, AP1S1, VDAC2, ZNF254, MAP9, UCK2, SRSF1, ZNF326, KYAT3, POLA2, AP3B2, DYNC1LI2, PLCB4, PTOV1, PLIN2, ATP1A1, CRISPLD2, ETFA, GGA1, KNTC1, IBTK, ZNF732, SHMT2, NCKAP5L, NARS1, TSLIG3B, HDGFL3, HNRNPU, BNIP5, ASXL3, UTP20, SMAD2, ASH1L, ZNF718, BOD1L1, KIF20A, SAMTOR, CYP1A1, SLMAP, MAP2, PTBP1, ZSCAN32, FILIP1L, RANBP2, MDN1, CCDC80, H2AC4, CCDC50, FAT2, TP53BP1, THSD7A, H2AX, PARP1, EPB41, LUC7L3, RTN1, CEP135, MARCKSL1, IK, IL12RB2, DPY19L1, TFPI2, CREBL2, KCNQ2, AACS, SART3, SF3B2, COPS3, HIBADH, EWSR1, DDX17, RFC5, CASP5, SPTY2D1, CDC42BPB, NASP, RPS16, KCNMA1, NEB, IGIP, KIF13A, PDIA3, H2BC13, CACYBP, ATG16L1, RSPH10B2, DNMT3A, IKBIP, MYH10, MARF1, KMT2A, WDR20, CHN2, NFATC4, FAM184B, OGDH, ZNF112, PFN1, MYH9, APBB2, MYH15, PNPT1, FIP1L1, RAB3C, TIMM44, LAGE3, RPS27L, IDH3B, PRDX6, TBCA, CIRBP, MYL6, PAPOLA, AIMP1, RAB8A, MRPL40, DPYSL2, ANKRD11, MDH1, NXF2, NCOA7, SP100, RIMOC1, ZNF280D, H2AZ2, ERICH3, GSTO1, METTL2B, WTAP, POLR2B, NUCKS1, DDX47, TDRD10, LIMCH1, IVL, SGTA, GAPDH, SOD1, PTBP2, CEP78, ENO2, SF3B5, ANO9, PCLO, YWHAB, CTR9, TRDN, PDLIM1, HMGB3, PXT1, PDCD5, NDRG3, TBCE, RBM39, ADAMTS19, H1-4, GLUD1, RPAP3, PPID, BDP1, LARS1, SYNE1, NMD3, MZF1, RPS10, CHKB, SNRPF, PPP4R2, ZNF701, INTS4, IQGAP2, RBM26, KIF20B, CASP7, ASCC3, PRPF19, IFT54, ATP5F1A, TES, RBM42, SDR42E1, MPHOSPH8, ZFP69B, FBL, AKAP1, NGLY1, PUS7, GNAT3, CTSW, ATXN2L, RNASET2, CHP2, DOCK6, PDZK1, ATP10D, CCT7, EMD, HSPA8, TBC1D2B, CBX1, SNX6, MYCBP, NPC2, SRCIN1, GBA3, INTS6, NUFIP2, IFFO1, ARPC1B, UQCRC1, CFAP69, SNX30, BAG5, ZFC3H1, VCP, INO80, MS4A14, MDH2, GSC, ROR1, BAG2, KIF6, ABI3BP, IARS2, LDHB, CYC1, ZNF546, ATP5PO, GTF2I, NKX3-1, PPFIBP1, HMCN2, FAP, RTRAF, ATOX1, LMNB1, SHROOM2, CFH, CCT3, NANP, KIAA1217, ALYREF, NUCLEOLIN, STK24, CBLB, DIDO1, RNF40, HOMER1, PNN, ACTBL2, H2BC1, NOCT, RGN, IGLL5, EIF3A, TRA2B, CARD9, KDM1B, MYOF, RAB39A, PKD1L2, RABEP1, CRKL, ZSCAN26, HAUS4, CYCS, NYAP2, RECQL5, SMARCE1, ZNF445, GGN, GALNT10, AKNAD1, ITPR2, ZNF195, HSPA6, PHACTR4, SRP9, CEP57, BZW1, OR52K1, UFM1, ACO2, STIP1, NUP50, DCN, BSN, ITGB2, INTS6L, NIT2, SMC5, TUFM, ZNF248, WDR59, CAPRIN2, DDX23, ZNF573, GTPBP10, SLC25A42, MRPL12, CAPG, RPS6KA3, H4C1, ACAT1, RPA1, HSPA2, STARD9, BICDL2, CNOT12, SARDH, PNKD, UCP2, CHMP4B, CHAMP1, TERF2IP, PLIN3, GIT1, MZB1, H1-3, HNRNPA1, ZNF726, HDGF, ZNF528, NDUFB11, GBX2, MIF, POTEE, CEBPB, UBXN1, ZNF578, ZMYM3, TAF1, PTGES3, ZNF14, ANKRD65, CWF19L2, HNRNPM, CHD7, SYT16, MMRN1, PLPP2, GSE1, COX4I1, PAPLN, RPS12, AIPL1, AXDND1, ATL3, KDM3B, SDHB, SAMD9, ERICH5, KIF16B, PABPC1, MAP7D2, CNBP, UBAP2L, ILF2, CAT, HSH2D, MAP7D3, CHORDC1, ASPH, DOCK9, CAPZB, MATCAP2, SMPD4, EIF2S2, LCP1, NUCB2, RBMX, NCOA5, DISC1, PBK, KIF2C, TRMU, MNMIP1, NEFM, MYO15A, CCDC88A, SRSF4, ZNF616, CCNB3, TPM3, CBX4, PFDN1, TJP2, SRRM2, SMG6, SERBP1, CLINT1, H2BC3, F8, ZNF443, TBCC, CNPY3, EIF4ENIF1, RBM25, RTN4, ABCA13, BEND5, GRWD1, PCM1, TXNRD1, TBCB, RBBP6, PLXNA4, EEF2, ZNF880, ADAD1, NOL6, CDC42, DHX8, SCAF8
Column: JHA2-6-e70127-s001.docx-0-Gene_name

Paper: PMC12342057
